Paper: PMC7902800
Gene lists read by software from the paper's tables and supplementary files (Rummagene). Names were converted to human gene symbols, whatever the organism studied; row order is not kept.

Column: fgene-12-616388.nxml--Gene_symbol
Caption: of blood before and after transportation. β-actin (ACTB) was used as the housekeeping gene (**Table 1**)  List of the primers used in this studyS100A9MS4A1RGS1CD19CD14CEBPDATP6CD79BBANK1CEBPBBIRC3BPIRBM25CD40SMC3BRIX1SMC5JUNCXCL10CCL5ACTB
Genes (21): CD19, CXCL10, CD40, S100A9, RGS1, MT-ATP6, BRIX1, MS4A1, CEBPD, JUN, CCL5, CEBPB, SMC5, BIRC3, SMC3, CD14, ACTB, CD79B, BANK1, RBM25, BPI
